Paper: PMC10192868
Gene lists read by software from the paper's tables and supplementary files (Rummagene). Names were converted to human gene symbols, whatever the organism studied; row order is not kept.

Column: Table2.XLSX-deg-Differentially_expressed_genes_between_platelet_cluster1_and_cluster2
Caption: Click here for additional data file
Genes (2480): LAMP5, CTHRC1, ADAMTS12, CLEC9A, ITIH2, ALDH1L1, KRT33A, TSPAN6, PLEKHH1, WNT2, ANGPTL2, CHIA, SLC22A2, CLEC6A, IL22RA2, ADAM19, TNNI2, LYVE1, G0S2, MYL9, TMEM176A, FCN1, RGL3, TNFRSF19, ZSWIM5, MCF2L, ACTG2, ITGA2, ADAMTS6, NHERF4, SCARA3, ADH1A, CALB1, CAVIN3, POU2AF3, GRHL2, PSD2, CLEC2B, SNTN, GPD1L, DLX6, SLCO2B1, TMEM158, GRHL1, ADAM20, FPR2, GXYLT2, SULF1, PLAAT5, CAPN14, VSTM2L, SLAMF8, PLAAT2, EHD2, SAA2, CYBB, RHPN1, IGF1, SLC14A1, B3GALT5, PTPRN, JAKMIP1, SGCA, SLC44A3, WSCD2, BIRC3, COXFA4L3, TEX35, RHCG, CIITA, FRRS1L, LRGUK, CXCL8, CCL4, FABP6, ADAMTS14, HOATZ, NEIL1, ACSBG1, LUZP2, LPA, DPYSL2, TOX3, POSTN, SIGLEC7, GPR141, PTGIS, VIT, IKZF1, MDGA1, CD4, KRTAP2-3, IL11, SOX21, SLC27A2, CRH, CAMK2A, DUOX2, EPGN, MYH11, TLE6, CLEC4E, F3, TENT5B, ADAMTS2, HOXD11, FOLR3, SCML4, UBD, RAC2, ARFGEF3, CSF2RB, TRIML2, TBC1D10C, SLA, SYNC, OGFRL1, FCGR3A, SERPINE1, CKMT1B, FOXD3, ID4, WFIKKN1, RGMA, OLFML1, GZMB, RNF128, RCN3, SYTL1, LEFTY2, CSF2RA, AQP7, CASQ2, PPP1R3C, P2RY10, OBP2A, SP6, CXCL5, TMCC3, SHOX2, STAT1, BNC2, RETN, TRPM5, CORO1A, CSF1, DACT1, PTCRA, SCEL, SFTPA2, IL12RB2, MMP1, TBC1D3L, GATA5, HYCC1, CDH11, CNN1, CD53, HACD1, GPLD1, DNAJB13, PRR15, MEX3A, SLC7A9, FLI1, PGCKA1, ZNF114, CMKLR1, NPBWR1, CD74, TMEM176B, TDRD5, HERC5, GJB1, GTSF1, LILRA1, SIT1, PHYHIP, DCSTAMP, FAM227A, EPS8L3, PTPRC, IL10RA, FCER2, SH3BGRL2, IL27RA, CDH8, TFR2, OLFML2B, IL1R2, NGFR, S100A7, SPIB, CDK14, TLR6, TMEM178B, HOGA1, HOXC13, SGK2, HS3ST3A1, MFAP3L, RFLNA, PRELID3A, TIPE3, PABPC3, DNAJA4, SLC43A3, TSPEAR, WNT5B, ERBB4, OLFML2A, CD248, KCNMB1, EPSTI1, CDH16, ITGAX, SCUBE2, CD28, FAM20A, ACOX1, NFAM1, C12orf42, COL5A3, COL1A2, KLRC2, ERICH5, ITGAL, MT-ATP8, BIRC7, ELFN2, TYROBP, FKBP5, FBLL1, LAIR2, LY86, MAGEA1, SPOCK3, ANPEP, BEND5, AVPR1B, ABAT, ATP8B1, EFCAB13, AGR2, NUPR2, MARCO, CYTH4, NELL1, OR10H1, CXCL14, MEGF11, SH3GL3, KLF17, MUC16, KIR3DL2, LRRIQ4, F2RL2, MYO5B, APOL3, ROBO2, AXL, TIMP2, HNF4A, DCLK1, NR1H4, ROPN1B, CYP26B1, MIA, BTNL9, MSX2, PDGFC, CCN5, SIGLEC15, CDH19, ESRP2, IRAG2, GGT5, MMD, LCN15, CLVS1, SH3RF2, KLK8, BNC1, FGFR1, CCDC71L, CCL18, UBASH3A, LRIG1, C3AR1, PTCHD4, WDR97, ITGA11, CCR4, MECOM, ASIC5, PIK3C2B, MFAP2, FAIM2, KRT13, KRTAP5-8, CNGA1, MYO1G, GNAO1, TWIST1, WARS1, MT1H, INSYN2B, DTX1, GATA3, PWWP3B, AIM2, TNC, ELOVL4, CCN1, HACD4, NEK6, GRHL3, C3orf80, MMP7, MSN, ARHGAP20, PTPN22, ZSCAN4, FOXA1, NME9, TAS2R5, TXNDC2, SPINK4, GDF15, IGSF5, DLEC1, RAB15, TLX1, FAM174B, SLC6A4, GGT6, TRAT1, TNFRSF9, SGIP1, APOE, P2RY12, CEACAM5, EGR2, REEP6, CD33, RAET1L, HSD17B2, PTGER3, SMAD6, MAP1LC3C, AOAH, UGT1A9, TAC4, SRPX, PLSCR2, FBLN2, C2orf66, F13A1, SCN2B, CD3E, EMP3, VAV1, SMIM3, BCAS1, ADGRG5, KIF5C, C1R, ENTREP2, CPA3, ITPRIP, C1QTNF2, CEACAM3, RASGRP4, IL21R, C4A, GDF9, CTNND2, HPSE2, SLC8A2, TNFAIP6, PAQR6, SLCO1B3, CLEC7A, FCRL5, SLC26A7, ARL4C, PTGDR, GSTA2, SYT10, GPR15LG, WNK2, LRRC15, SLC9A2, SERPINA3, BAG2, PLK5, VNN2, SLC6A17, CCL15, ST6GALNAC5, AEBP1, CMA1, CRTAC1, SPON1, OXCT1, THEM6, IL20RA, TNFRSF17, DHRS9, ADAM12, TNNC1, ERBB3, TTC34, IGSF21, PPFIBP2, KANK4, PKD1L1, GDPD2, ODAD2, SYNM, S100A8, ITLN2, EEF1A2, NID2, RAB25, LRIT3, CBY2, GPR132, CYP4F2, KLK3, ACSM6, CCDC198, STAP1, CYP27C1, XG, CXCR3, KRTAP5-9, IFI44, LYPD6B, NALF2, KLK10, GSTM4, ASPN, PYHIN1, TESC, WNT7A, BAIAP3, SNAI2, STX2, SLC41A2, SV2B, GFPT2, GFI1, CTSB, VMO1, LRFN2, AXDND1, IL6, PRSS23, FDCSP, TIFAB, FOXH1, CD52, IFIH1, SLC35F4, RHBG, TUBA1A, MMP3, MYLIP, ZNF493, REG4, IFNG, CR1, ID1, THRB, NECTIN4, MIPOL1, TJP3, KLHL31, PPP1R14C, OSMR, ZFHX2, SERPING1, MT1M, RSPH1, HLA-DRB1, PRICKLE1, TLX2, GPR68, WDR72, AKR1C1, PLAAT3, CCL20, CD82, SERPINB3, IMPG1, MFAP4, BMPR1B, FYB1, CCDC169, ATOH8, KCNIP3, STAC2, SERPINB1, GBP1, CAV1, DQX1, SMIM5, BPIFB1, MOB3B, MYBPC1, CXCR5, ZNF711, OGDHL, PI15, NTM, FSIP2, SACK1C, HCK, GSTA1, CIMAP3, MRAP2, RFX8, ZNF556, CASP14, DDX60, MMP8, MAGIX, FXYD5, SPIRE2, VNN1, MN1, MT-ND4L, BOC, SIRPB1, THEMIS2, NPAP1, UGT2B11, POF1B, PPP1R9A, LRRC2, PNOC, ADH1C, CYP2D6, ZNF536, CD6, LHFPL1, KRT20, NPIPA3, MSC, CTSL, KIFC2, ICA1, FRMPD2, FSTL3, IGF2BP2, IGSF6, CDSN, CACNA1I, FLNC, JMJD7-PLA2G4B, SLC22A3, ADAMTS4, HMGCS2, TMC4, CRISPLD2, CACNA2D1, SLC7A4, ADH7, LILRB4, ACTBL2, GLIS1, IL31RA, DEPDC7, LGI2, CACNG8, CYP4B1, MEOX2, AOC2, ERP27, SLC39A14, PRR16, CXCL11, TENM2, JAZF1, SLC2A3, TRIM47, DMRT2, SAMD3, C19orf84, MELTF, ACTA2, PPEF1, FCRL1, PCSK1, DSE, RSAD2, TUBB6, SLC7A7, PLAC8, CDH23, SLC13A4, TEKT5, EML6, LTF, CD300LB, PPP1R18, TPM1, H2BW1, C3, IFIT1, SERPINB2, IYD, DEGS1, HSD11B1, ADORA1, HTRA3, PDE4B, PAEP, IL2RA, MT-ND5, GSTM3, CD48, SPEG, VCAM1, IFIT3, IGFL1, SYNDIG1, PDX1, GCNT1, NCR3, EPHX3, TNS1, GOLGA6L10, HYPK, COL16A1, TNFRSF12A, CYS1, OVOL2, GREM1, B4GALNT4, PKDCC, IGSF11, SLC4A9, ZNF730, OMD, PDLIM7, PODXL2, CYP2C8, ASCL5, ZBTB8B, CLEC4D, TRIM31, ACMSD, GLIPR1, COL23A1, SLC45A2, DKK4, PANX2, H2BW2, KLK9, ARSJ, CLDN3, IL1RAP, KLK6, UGT2B7, RAPGEFL1, LAMC2, CR2, EFNA2, TFF1, CNTNAP3, ABCA10, FBXW12, UNC5CL, CD177, CES4A, SP5, CRISP3, CCSER1, SEC14L2, PCOLCE2, GNG4, PLA2G2D, CD300E, CD300A, SULT2A1, CDK3, MMP13, KIR2DL3, AK4, PHLPP1, LGALS7B, HLA-DOB, ADAMDEC1, CNTN3, FGF5, SAMD9L, FCRL3, CACNG6, CAPN2, NPHS2, EOMES, CELF2, SH2D1A, DIPK1C, PLPP4, SNX20, TMEM74B, POU5F1B, SIDT1, CCL8, GLIPR2, ARG1, HEPH, GPR27, ADRB1, TMEM45B, UPK3B, SYT8, CCDC8, SOX9, GALNT10, MAMDC2, FCRL2, TAP2, IGFBP6, MUC20, EMP1, CSF2, ADGRE1, MS4A8, BGN, ADAMTS15, SLC52A1, MOGAT2, FGF16, GNB4, PM20D1, CCL3, SERPINB7, CXCL6, GALNT17, EMX1, LGALS9B, TTC23L, RAB7B, RTL1, KLF15, ESRRG, CYP4F3, TP63, IL7R, SULT1A2, FSTL4, CAPN8, LOX, SRRM4, CORO1C, TWIST2, LAMA4, LIF, BLK, ANKRD1, MYEOV, MAFB, CCBE1, KLF14, ADA, GPR34, MMP11, PDGFRB, KLF5, SLC6A9, FERMT3, NRP2, EPHA10, GNG13, MKX, PSTPIP1, CYP2J2, INHBA, SEMA5A, LLGL2, MAMLD1, GRIP1, ATP2C2, EVI2A, RIIAD1, IRF8, TAC1, LGALS9C, PVALB, SLC26A5, SCARF2, NDRG2, CDA, CXCL9, BCAT1, CACNA1D, FN1, GCOM1, CFAP77, PHGR1, RSPO2, SCN1B, RUNX2, ZNF253, SLAMF7, SLC2A5, MAGEA11, CYP3A7, SYDE1, ADGRD1, CDK15, FGFR3, TAGAP, BARX2, SPECC1, IDH1, ELF5, FLRT2, PLEKHA6, CHRDL2, PLEKHG6, CPAMD8, ADAMTSL4, GSTM1, ATP1A4, ACP6, RGS4, JPH2, TM7SF2, CSPG4, NLRP3, FILIP1L, POPDC1, VEPH1, NLRC5, DKK3, GRM3, VENTX, C1orf116, SPN, BCL2A1, NEB, BATF2, CD163, MAP1B, MUC12, RPRM, MCEMP1, SCG2, IL12RB1, CYP4F12, IL10, C5orf46, CLDN14, GRIN1, DDR2, CSDC2, RFTN1, ZNF823, EYA1, KIR2DL4, LOXL2, MAPK15, TMEM184A, C5AR1, FLNA, HLA-B, MAB21L3, CD14, KRT75, CD22, MAL, ZNF683, CTSV, SOWAHB, CPXM2, SLC15A1, CLMP, SPACA4, ADGRV1, HS3ST3B1, SLC22A16, CLEC11A, GAP43, ALOX5AP, CD3D, TRABD2A, BIN1, RAB11FIP4, ANXA1, HTR1D, OSR2, TNFRSF18, TLR8, DES, CPEB1, DIO2, TCF7L1, GDF10, PDZRN4, FAP, ELOVL3, SPTSSB, SERPINA5, CDC20B, LMOD1, CD274, ITGA4, KLHDC7A, ARSI, PRKCQ, CAV2, KCNMA1, MMP12, NKPD1, C9orf152, CSF1R, SEMA4G, GPR82, MNX1, CPVL, COPZ2, HIC2, ATF7IP2, GPR156, ANXA13, FOXJ1, SYT11, USH1C, ITGB2, RIMKLA, ARRDC5, MT-ND6, FPR3, IFNL1, TPSD1, TYMP, TOX2, HTR2C, FOXD1, LTB, GLOD5, POU6F2, DAW1, UPK2, TPM2, CHRDL1, CLDN8, OSCAR, TSHZ3, COL6A2, MTUS2, PNMT, SLC1A3, ACOT9, OXGR1, TTLL10, HAND2, MYO1F, CLEC5A, TH, UGT1A7, GAS6, KRT6A, ABO, CYP4Z1, FAM3B, CHST13, ASB5, IHH, KCNIP1, PALM3, WAS, ANXA3, CORO6, AMZ1, SLC39A5, COL18A1, MYL11, TTC36, HES2, HLA-F, A1CF, TMEM106A, CRYAB, C1QTNF1, KRTCAP3, ZPLD1, STON1-GTF2A1L, CCR8, RASSF8, ALOX12, GALNT15, GRIK4, BPI, IL2RG, FCER1G, NT5E, LGALS4, PPM1H, SPRR3, CEBPA, PAPPA, FMOD, BTLA, MS4A4A, PDZRN3, CNTN1, SYNGR1, PNMA8A, DOCK3, EFEMP1, NKG7, GPC6, BNIP5, HOXB1, ZNF124, OSBPL6, SSTR3, PLN, LYN, KLRD1, SAMD5, BEX2, EIF5A2, OR1Q1, BTBD16, IFITM2, COL6A1, CST6, CAVIN1, MYH13, ST3GAL6, CHAD, THY1, LOC102724197, SRRM5, SEMA6A, CDK6, CD300LF, FAM47E, MCUB, FBN1, MCOLN2, MYH4, RD3, SNCG, SCGB2A1, RNF186, ST8SIA1, SFRP4, ALDH1L2, AZGP1, PCP4, HOXB5, TNFAIP3, GPR171, SLC26A8, SCRG1, TSGA10, TMEM59L, TBX2, CILP, SCNN1G, SCIMP, COL17A1, SECTM1, PLK2, ARHGEF4, RRAD, GUCA1A, VWA5B1, KCNJ11, ADTRP, SERPINA7, ST3GAL5, IGF2, C5orf58, RHOU, XPNPEP2, GPX2, ISG20, ANTXR1, TUBB8, IFI6, TBX21, PRR15L, BMAL2, HSPB7, SERPINB13, ZNF831, HDAC9, CD44, RAB3IL1, ACTC1, LYPD6, GPR174, CCIN, CREB5, KLHDC7B, SIM2, NIBAN1, GKN1, SERPINE2, DACH2, ALOX15, ANKH, LAX1, NMUR2, PTPRZ1, SLC36A2, TMEM45A, TMEM97, CCL24, FAM221B, C1QC, FCGR2B, GPR160, CCL26, TTC6, TMEM200B, IL18RAP, PRKG1, DPT, NPAS2, CXCL1, NR3C1, MSR1, SLC3A1, FAM110C, CD79A, BIN2, SFRP2, GRID2IP, CCL19, PLXNC1, ZBED2, CFAP70, SMCO2, CFAP44, BAMBI, BACH2, COL8A2, CXADR, PTPN7, AGTR1, GLT8D2, XIRP1, HIC1, ANTXR2, FMO5, KSR2, SIGLEC12, SH2D5, COL10A1, SCD5, CCR5, MYT1, TMEM255A, TRIM74, TASL, PDCD1LG2, SCIN, SLIT2, ZNF44, CCDC160, HS6ST2, SULF2, IL16, KHDC1, SIGLEC1, PTHLH, PLPP7, CAPN5, AARD, UPK1A, MROH2A, CCL21, GLYATL2, TGFB1I1, GRP, EVI2B, SOCS3, PDCD1, ZFPM2, ADAM11, NDST4, PRXL2C, TRIM22, PHF19, CAB39L, TRHDE, MSI1, KRT5, CD300C, RASEF, GLRA3, HTR7, RNF223, HOXD13, FPR1, P2RY13, SACK1F, CPLX2, CD80, DNASE1L2, NOD2, OTOF, UGT2B28, CD8A, RGS18, TM4SF1, TLL1, FBXO27, SUGCT, TENM3, SPINK14, CD2, SAMD9, TLR2, SAMD10, SLC5A7, HEPHL1, FBXO32, ANK1, NCKAP1L, RHOF, TMC1, RRAS, TNFSF4, MAP7D3, MAPK10, CD69, GSDMC, FAM20C, SASH3, CNDP1, RECK, IFFO1, GNGT2, NCF2, MYH8, LRRC38, PRR36, RGS6, GHRHR, FA2H, SACK1A, TRPV2, TFF2, MYH2, CD8B, NINJ2, UGT1A10, SACK1E, GOLGA6L9, PI3, MUC5AC, TMPRSS11E, STAC, PMEPA1, PDLIM4, HLA-A, MRAS, PTGS1, GPT, GLI2, LRRC9, KCNA3, UPK1B, LRRC17, PTPRR, CXorf65, ITPRIPL1, ADAD2, SYN2, UNC5A, LAPTM5, ZNF443, SLC15A5, TNFRSF8, RAP1GAP, SAA4, HRH2, RNF224, OR5M11, IFI30, CDX2, PRPH, ENPP1, SMIM22, IGFL3, IFNK, CLSTN2, SYT12, XKR7, GCLC, ZNF469, NIPAL1, GABBR2, RBP1, ASGR2, TAP1, SPHK1, GDA, MAGEA8, CREB3L1, CAMSAP3, PLA2G4F, EPYC, ALDH5A1, ADCYAP1R1, ALKAL1, ADAMTS20, RAB26, GFOD1, TCEAL2, SPMIP8, HS3ST5, ZNF486, FOSL1, LEAP2, MUC15, TNFSF14, SERPINA1, CFAP47, TMC7, SV2C, MT2A, SLC44A4, PI16, STX11, HK3, PLS1, PLA2G7, SHH, HNF1B, S100A9, ACOD1, TBC1D3B, GJA5, HLA-DPA1, VEGFC, LAYN, FREM2, GUCA2A, GARIN5A, GNG8, LCE1E, CXCL2, PKHD1, RAPSN, SLC4A4, KRT14, CCDC88A, TGFB2, SPINK7, CFL2, PRSS3, COMP, FOLR2, SIGLEC9, MAOA, CCR2, PAGE5, ITGA5, PLEKHO1, SYCP3, LRRC25, PSMB9, IFIT2, CLCA4, DIRAS2, CD7, IL2RB, LYZ, CDH2, SAA2-SAA4, SYTL5, UGT2A3, CLCF1, CST7, REEP2, HAPLN3, CIDEC, SSTR5, GLS2, SLCO1A2, CEACAM4, ZNF91, PPM1L, CTSK, CNTNAP5, FGL2, STING1, FADS6, PTX3, MCHR1, SNTG1, HOXB3, CD163L1, SLFN11, SH3RF3, CAPN13, SPI1, KHDC1L, RIGI, KLHL4, TNNI3, TNFSF8, CTSE, PEAK3, IGFBP5, CR1L, NNMT, VSIG2, HSPB3, SAMD4A, KRT6B, ART3, SERPINB4, PRND, LTBP2, SLCO4C1, FGF1, COL9A1, NID1, ABHD14A-ACY1, CHST15, PPP1R14D, RTP5, SH3YL1, UGT1A4, RUNX3, CHST9, CA4, SAMSN1, MRO, PENK, CD3G, GNLY, FNDC11, PTTG2, GZMK, ROR1, CERS3, BICDL2, NTRK1, GBX1, CAPN9, SGSM1, IFI27, IL4I1, TCL1A, EDNRA, TBX1, PACRG, NBPF11, GAS1, FHL1, ADGRG3, CTSG, FUT6, FBXO16, TSPAN2, GNG2, PDE4C, PLIN4, DSC3, FMNL1, ODAPH, KPRP, MXRA5, MAP1A, HAS2, CASP5, DTX4, MT1X, ENTPD3, RASSF9, PTPRQ, OVOL1, CEACAM21, JCAD, ADAMTSL1, SRRM3, ADORA3, ACTN1, SULT4A1, CCL11, FXYD6, HRH3, PITX3, ERLN, PTGDR2, CCL13, EBI3, EPN3, SPANXB1, GYPC, BATF3, ASB2, ACOXL, KIF19, CLEC4G, TNFRSF1B, LILRA6, KISS1R, RAB31, STEAP1B, ACTN2, NNAT, MICAL2, SNAI1, PSG5, PODNL1, ANGPTL1, TMEM191B, IGDCC3, HAVCR1, RBM24, CXCL13, PGBDF, NEURL3, MALL, RNF207, ZNF66, PCP2, COLEC12, EVPLL, FER1L6, NCF1, VSIG4, FGFBP1, TNN, FCRL4, MYLK, DPYSL3, IFI16, PLCL2, THBS2, IL20RB, TTC24, ABCG5, FAS, WDFY4, MSLN, HS3ST6, PIK3AP1, CEP295NL, HLA-DRA, IL24, WFDC13, GZMH, HAS1, NOG, SYT17, TBL1Y, NIPAL4, GABRR3, SLAMF1, PLXNA4, SORL1, ADRB3, MMP9, TSPAN4, MARVELD1, NRXN3, ZFP57, CCL4L1, CCL5, DOCK2, TPSAB1, LILRB2, MST1, DSC2, DSCAM, NAALADL2, SLC24A3, FMO1, FBP1, CD109, TNNT3, THPO, ELF3, MFGE8, TLR1, STEAP4, CD19, MFSD6L, CYP1A1, ZNF682, CLDN4, IFI44L, CYP4F11, LHX1, KRT12, C8orf88, EMILIN1, FCRL6, KCNE1, AHNAK2, SLAIN1, TMPRSS2, C5AR2, DCBLD2, TGFBI, GAS2, JAML, STK32A, MYH7B, TGFB3, PPP1R1B, KRT81, CCNA1, TAS2R4, HIVEP3, MMP2, IDO1, MXRA8, RASSF4, PLA2G2F, PLA2G4B, HTR2A, KCNJ8, ACTB, TDO2, NFE2, SP140, RGS9, FAM78A, PLA2G5, MT1A, KIF1A, CCR1, CRLF2, ITIH6, LY96, MNDA, SMOC1, KCNH8, SPTBN5, MYH14, WIPF1, L1CAM, TFAP2B, FOXO6, TAC3, DNAH6, KLHL38, FBN2, GPRC5C, PAX5, SPOCK1, LTA, PIGZ, NCR1, DACT3, CSMD2, PDLIM3, LILRB3, PDPN, ABCD2, SLC30A2, DNAJC5B, P2RX1, NTNG2, RADX, TAFA3, SUSD4, COL11A1, BMP3, BTK, SPON2, OLFML3, DPP10, DTHD1, CGB5, DAZL, SLC34A3, HGF, PTH2R, CRHR2, CYP4F8, RALGAPA2, FOXC2, SCN5A, ZNF439, PRRX2, MYCL, BHMT, BMP7, CAPNS2, CD70, GABRG2, MKRN2OS, WNT11, KCNQ5, USH2A, PAK5, GPR176, CTLA4, CYP3A5, CHST11, SPP1, PTPRD, SLC44A5, MAML3, TPO, HLA-DRB5, DNAJB5, THEMIS, CALHM6, ILDR1, MYZAP, COL8A1, KRTAP5-10, SGCG, TRAK1, RIPPLY3, SPINK1, TMEM150B, FXYD3, GPR183, KLK7, CD84, FNDC1, PDE10A, GNAT1, PTGIR, UPK3A, ADH6, AREG, CEBPE, WT1, MASP2, PAPSS2, GALNT5, CHRNA1, CCDC80, NRG1, KRABD2, RIPPLY2, AR, SLC16A2, NLRP10, LILRB5, ODAM, FMO2, PLEKHG7, PADI3, SLAMF9, PRNP, TREM2, RPS6KA6, CFB, DOK2, COL15A1, PCBP3, EVPL, UGT1A6, CRACR2B, DPP4, TIPE2, APOA2, NXN, CLEC10A, TMEM125, OSM, PRSS1, JCHAIN, ZBTB7C, IVL, RCSD1, MYO1B, POU5F1, CHRNA9, GOLT1A, SLFN12L, LGALS2, SGCD, IKZF2, ZNF365, TBC1D30, VIM, KLHL5, FBP2, CHI3L1, CDH15, OASL, SPSB4, UGT1A1, C4B, CGN, SIGLEC11, NKAIN2, MRC1, OLR1, VSNL1, MS4A15, PRAP1, ALDH1A2, HLA-DOA, CCL2, NSG1, PLIN5, CCN4, CASQ1, MYH1, RSPO4, RHOH, KCNH4, COL3A1, FLRT1, SLC11A1, MCOLN3, VGLL1, TMPRSS4, PRUNE2, SPRR2A, KRT6C, DAB1, PGAP1, MAL2, SAMHD1, ECM1, HLA-DQA2, PCOLCE, MPP1, NADSYN1, COL6A6, ICOS, DGAT2, C1QA, DCDC2, ANOS1, ANKDD1B, RGS20, RGS1, ELAVL4, ANKFN1, CKMT1A, SPTA1, CYP2C18, GATA2, ASTL, PDGFRA, PODN, AQP9, FAM167A, CDKN2A, SLC23A3, FAM221A, BMP1, CNTNAP3B, NOX4, RCVRN, MPPED2, C11orf21, C6orf141, LY9, MS4A6A, GEM, C20orf141, INA, ABCA13, CASKIN1, VCAN, PPARG, CRTAM, TREML2, SERPINA9, PILRA, MSRB3, CELA2B, BICC1, CYP4A11, GDPD3, CECR2, FMN1, RALGPS1, GDF7, CPA4, LHX4, ACY3, SACS, CYP1A2, C1S, SOST, PNCK, IDS, SLA2, IGLL5, GZMA, HAND1, HEPACAM2, CADM3, LILRA5, HS6ST3, CYBRD1, RGS2, CYP4F22, KRTAP4-1, BFSP2, NGF, ITGB3, GOLGA8A, BMP5, CNGB3, WNT8B, TMEM178A, ISLR, PLCE1, RBM11, SOCS1, KCNE4, TAGLN, HAVCR2, PLA2G6, LCP2, GBX2, ANXA10, CCL23, CERKL, KRT34, ARHGAP9, GCNT4, ADGRF1, P4HA3, TGM2, PIGR, CALB2, PARVG, FAM3D, NAV3, LMCD1, EVA1A, BSPRY, CCN2, ABCC5, AKR1C2, PLEKHA4, TMT1A, OGN, COL5A2, GABRA3, DEFB126, COL12A1, DLX5, GLT1D1, MRC2, DNAH11, SOD3, PSG4, EVX1, MS4A1, CIBAR2, MOXD1, SIGLEC14, MAGI1, GBP5, CYTIP, PIK3R5, CFI, HSD11B2, RAMP1, MFAP5, OCLN, ERMN, SEMA3A, LAIR1, GCNT7, GZMM, UBE2QL1, HLA-DQB1, TLR10, MAF, ARL14, ANK2, DOCK11, KRT16, ZC3H12D, DPYD, SLAMF6, P2RY6, PTAFR, NAT8, LRATD1, COL1A1, MMP14, KCNC3, DGKK, CPNE4, CLC, IL27, AKR1C3, CXCL3, GDF5, ANKK1, NRP1, C6orf15, MPEG1, VSTM2A, LGALS1, SLC1A6, PARVB, TUBB2A, TMEM163, STAT4, DUOXA2, GPX8, HID1, IQCN, THBS1, NPIPB15, ZNF552, PRR5L, PLEK, TNFSF10, CXCL10, EREG, LST1, PTGDS, ANXA6, TAGLN3, TLE2, IL32, SLC9A4, SFRP1, KLF9, MMEL1, LAG3, ESRP1, VIPR1, LARGE1, DOCK10, SLC30A10, MYADM, HLA-DPB1, ABCC3, ATP4A, EPHA7, ECM2, MLIP, PSCA, MPO, ANKRD29, RARRES2, SLC2A12, KCNJ5, NLRP7, SUSD3, SLC16A1, ASTN2, CD72, SPATA31E1, SULT1A1, ADCY7, SLITRK2, TSPAN8, GLB1L2, CD38, KRTAP5-7, PPM1N, SPARC, MSMB, SAXO5, CALHM5, S100B, MEFV, GPR37, MAOB, PAH, GSTM2, PLAUR, LRRK2, GATA6, CDC42EP1, CYSLTR2, STRC, FRY, NCAM1, FASLG, CSF3, PLA2G4D, ABCG8, RNF225, CLIC4, SERPINF1, RNASE6, TBXAS1, C16orf54, ARHGAP8, ICAM3, SPAG17, NTN1, MRGPRF, HTRA1, KRT7, CEACAM7, TNF, HLA-DMB, KCNA1, YJEFN3, NEXN, PCP4L1, UNC13C, CD247, TNIP3, CCL7, TMEM52B, SPRR1A, TM4SF19, ALDH3B2, TFEC, CDX1, NCAM2, ACSM3, PIK3CD, PIK3R6, STPG4, NEGR1, ATP10B, SRCIN1, CD5, LILRB1, FGF12, FCGR1A, PLA2G4C, GABRP, AQP5, GAREM1, CRB3, HSPB6, NTMT2, PLAU, SERPINB9, SIRPA, SPMIP5, SORCS2, USH1G, GRAP2, LRRC69, KLHDC9, TBX3, NKX2-1, LAMA3, AMT, SLC5A12, CELF5, KIRREL1, ROR2, DLX3, FERMT2, C1orf210, ICAM5, CD27, STK32B, LMO1, FXYD2, AADAC, EVA1C, COL28A1, PPP4R4, SOX2, GAL, CMKLR2, SLC19A3, BST2, CERCAM, TIMP3, PLA2G10, HPGD, ANKRD33B, RSPO3, PCSK9, IGF2BP3, LY6H, LIPE, SLC38A5, RBBP8NL, ATP6V0D2, GBP6, BEND6, ATP10A, HEG1, CHST3, HAS3, CYP21A2, DHRS2, ITGBL1, SAMD13, EHF, SIRPG, VCX, RUBCNL, ZEB2, ADAMTS19, KIR2DL1, ATRNL1, SLC30A4, GRAMD1C, EGR3, POU3F1, FSTL1, LYPD1, B3GAT1, HLA-DQA1, ABI3, IRF4, TREM1, SBK1, FOXN4, SSC5D, PXDN, TBX18, HPSE, UGT1A3, CFAP144, GPR179, CASP1, CD209, KLHL6, RASAL3, KLRC1, ENGASE, SELENOM, SLPI, EPHB2, ADH4, C10orf67, SSH3, IGFL2, ANXA5, FGF10, SDS, CCL3L3, TFPI2, FUT9, VSTM1, CFAP53, HLA-DQB2, TMEM200A, UGT2B15, CAPS, IL15RA, SLC22A5, IBSP, NTNG1, RNASE2, CYP2C9, PALM2AKAP2, GABRG3, SLC16A9, SELPLG, TSPAN12, CCDC60, ONECUT2, CDO1, GPC2, DCN, AMPH, WNT7B, CD226, PRF1, C12orf56, ZNF440, LCN12, CD180, CPXM1, STOX2, CDC25B, VCX3A, PTGFR, SGMS2, ICAM1, ZFP92, SHROOM1, BNIPL, CHSY3, ADIPOQ, C2, CYB5A, FOXN1, PLCH1, GJC3, FAM180A, CALD1, MT1E, TIGIT, CGB8, CXCR1, DSG3, ATP8B4, PALLD, ZNF385B, ROS1, RNF183, GPC3, TNFAIP2, TAS2R38, SRMS, UCHL1, NEFM, S100A7A, SHISAL1, OR13A1, HRK, IL15, ALDH3A1, FOXQ1, TUBB3, SLC6A11, RASGRF1, SLC16A8, HTR3A, FCAR, P2RX7, SNAP91, FGF7, IFITM3, SPINK5, S100A10, SOD2, LAT2, PDZK1IP1, SLC10A1, TNFRSF13B, STAB1, CATSPERB, AIF1, LNX1, FIBIN, SRGN, CXXC4, ADAMTS16, CCDC183, ZBP1, AIFM3, AADAT, CYP3A43, FKBP10, SAMD12, STX1B, SLC15A3, CMYA5, TTR, GLIS2, SIGLEC10, INSRR, LDHD, GAB3, PTCHD1, KATNAL1, FSD1L, SIRPB2, SLITRK4, MZB1, LGALS12, MGP, KIAA1755, CXCL12, CDH3, LUM, KLK5, NUAK2, LAMA1, TTLL3, MYRIP, SAA1, FCGR2A, TEAD4, PLEKHS1, APCDD1L, COLEC10, FCRLB, SLITRK6, RHOD, TMEM131L, NSUN7, PAX7, ARHGAP22, OVGP1, BCAT2, FZD3, ALPK2, TCHH, S100P, CDH26, PRRX1, SCNN1B, GPM6A, ZNF737, LY6E, CXCR6, ITGAM, TNFSF13B, TIMP1, FBLN7, LILRA2, ANXA9, RNASE1, ITLN1, ACER2, CATSPER2, PTK6, PCDH7, BTG2, LRRC31, CEL, LRTM1, MEDAG, HMGA2, FREM1, HCST, CYP26A1, GPR65, S100A5, PRTFDC1, MUCL1, GAS7, RASA3, MILR1, CD86, MYBPH, CD37, EMX2, SLC38A4, AOX1, SUCNR1, COL5A1, GPR84, TPPP2, SULT1E1, POPDC3, KCNK13, CLEC4A, TGFBR3, FXYD4, ZNF492, C19orf67, IFITM1, TTYH1, BPIFA2, MYCN, C1QB, COL6A3, KCNJ12, DEGS2, RASSF6, PRRG3, C1orf162, FUT7, SMIM23, CHP2, ERN2, RSKR, SERPINB10, ODF4, SNX31, RASL10A, ITK, RTL3, PLAAT4, B4GALNT1, CHI3L2, TPSB2, POU2AF2, DOK5, MT1G, VASN, PACSIN1, LCP1, GLP1R, TRPS1, ADRA1D

Column: Table4.XLSX-Sheet1-Results_of_univariate_cox_regression_analysis_and_LASSO_based_on_244_platelet_related_genes
Caption: Click here for additional data file
Genes (14): P2RY1, MAFG, GNA12, RAD51C, MFAP3L, H3C7, TBXA2R, KIF26A, VWF, PTPN6, KIF25, TUBAL3, SPARC, PRDX6

Column: Table1.XLSX-Sheet1-Summary_of_244_platelet_related_genes
Caption: Click here for additional data file
Genes (244): GNGT1, PF4V1, RACGAP1, GATA1, VCL, KIF5A, ABCC4, DAGLB, ADRA2A, RAD51C, GNB2, SRGN, DOCK7, VWF, LY6G6F, GNB3, HBG1, IFNA1, TUBA3E, RAB27B, PTPN12, PDPK1, CD9, TBXA2R, KIF1C, CABLES2, TMSB4X, P2RY1, RASGRP2, HGF, H3C12, RSU1, DOCK4, KIF13B, HBG2, TUBA1A, GNG12, IFNA5, AKAP1, KLC1, KIF27, PSAP, PLCG2, ITGB3, TUBB4A, CARMIL1, IFNA4, CLEC3B, PCYOX1L, SPARC, GNAT3, DGKB, RHOB, CBX5, SERPINA3, H3C11, GATA2, GNAS, MMRN1, ACTB, CHID1, PRKACB, RHOG, ITPK1, SELENOP, TUBA4A, IRF2, JAK2, HDAC2, KIF3B, KIF4B, VAV3, TUBAL3, KIF20B, CTTN, TUBA8, CXCL5, RAPGEF4, KIF25, KIF3C, WIPF1, ACTN4, ITGA2B, GNA12, PIK3R6, H3C6, TOR4A, MLH3, RAC2, ORM2, DGKZ, PRKCD, A2M, PRKAR2B, DOCK6, LAMP2, SIN3A, AK3, GNG2, MAFK, GNAI1, PRKACG, RAF1, PRKCZ, EHD1, CSK, LAT, EIF2AK1, BEX3, RAB31, PRDX6, TGFB2, GNA15, MYLK, KIFC1, PTGS1, A1BG, CAPZA2, KIF18A, KIF26A, GP1BA, KLC2, GNG3, TUBB3, H3C7, H3C15, SYK, F2RL2, ABL1, CABLES1, GRB2, CDC42, VEGFB, SH2B2, CLU, H3C14, LYN, H2BC21, ITPR3, ZNF185, GNG8, NHLRC2, GNG11, FGB, KIF12, TUBB6, F8, MPIG6B, IFNA16, FHL1, CD63, TMX3, SRC, SYTL4, SH2B1, VEGFC, PROS1, IFNA8, APOOL, RBSN, PRKCE, FLNA, WDR1, F2R, TAX1BP3, PDPN, EGF, YPEL5, TRPC7, DAPP1, DOCK3, NRGN, TUBA1B, NAP1L1, GTPBP2, KIF2A, GP1BB, GNA13, THPO, LEFTY2, TSC22D1, FGA, GATA5, TGFB3, MAFG, H3-3A, KIF21A, PIK3CG, LCP2, ABHD6, AHSG, PTPN6, ACTN1, CAPZA1, TIMP1, IFNA7, KIF1B, F5, PHF21A, DGKD, PCDH7, DGKK, MICAL1, KIF16B, MAPK1, EHD3, APOA1, HBA1, BCAR1, PPM1A, IFNA10, AKT1, GATA4, SERPINA4, RUFY1, PIP4K2A, RARRES2, APBB1IP, APP, IRF1, CTSA, KIFAP3, TUBB8, APLP2, PIK3R1, SELP, MAPK14, HABP4, SOS1, PLEK, MAX, CFL1, PRKCA, TP53, CDK2, DGKI, IFNA14, MFAP3L, ALB, PF4, ITPR1, SHC1, PIK3CA, DOCK1

Column: Table6.XLSX-ICI-Unnamed_1
Caption: Click here for additional data file
Genes (22): CEACAM1, TIGIT, CD86, PVR, CD200R1, BTLA, CD274, CD80, HAVCR2, IDO1, LAG3, VTCN1, CD276, LGALS3, KIR3DL1, LAIR1, CD200, CTLA4, PDCD1, VSIR, NECTIN2, ADORA2A

Column: Table6.XLSX-TIS-Unnamed_1
Caption: Click here for additional data file
Genes (18): HLA-E, CXCR6, CD8A, PDCD1LG2, LAG3, TIGIT, NKG7, CMKLR1, IDO1, HLA-DQA1, CD274, CD27, HLA-DRB1, CXCL9, CCL5, STAT1, CD276, PSMB10
